Paper: PMC6562034
Source: Rummagene, which extracts columns of genes from supplementary tables. Genes are given as human symbols even where the study used another organism, and not in the table's order.

Column: ACN3-6-1090-s001.docx-0-Gene
Caption: NGS panel covering the coding exons of 124 genes associated with inherited neuropathies (Table **S1**)  Table S1. Genes in the targeted next‐generation sequencing panel. Table S2. Genetic distribution in accordance with age of onset and ulnar MNCV (n = 227)  Click here for additional data file
Genes (29): AARS1, ABCA1, ABHD12, AIFM1, ARHGEF10, ARL6IP1, ARSA, ASAH1, ATL1, ATL3, ATM, BICD2, BSCL2, CCT5, CHCHD10, CLTCL1, COX6A1, CTDP1, CYP2U1, DCTN1, DHTKD1, DNAJB2, DNAJC3, DNM2, DNMT1, DRP2, DST, DYNC1H1, EGR2

Column: ACN3-6-1090-s001.docx-0-Gene_1
Genes (30): ELP1, EXOSC3, FBLN5, FBXO3, FGD4, FIG4, FLVCR1, FXN, GALC, GAN, GDAP1, GJB1, GJB3, GLA, GNB4, HARS1, HINT1, HK1, HSPB1, HSPB8, IFRD1, IGHMBP2, INF2, KARS1, KIF1A, KIF1B, KIF21A, KIF5A, RETREG1, SLC12A6

Column: ACN3-6-1090-s001.docx-0-Gene_2
Genes (29): LITAF, LRSAM1, MED25, MFN2, MORC2, MPZ, MRE11, MT-ATP6, MTMR2, NAGLU, NDRG1, NEFL, NGF, NPTX2, NTRK1, OAT, PCNA, PDK3, PEX1, PEX7, PHYH, PLA2G6, PLEKHG5, PMM2, PMP2, PMP22, PNKP, POLG, PRDM12

Column: ACN3-6-1090-s001.docx-0-Gene_3
Genes (30): PRNP, PRPS1, PRX, REEP1, RNF170, SBF1, SBF2, SCN11A, SCN9A, SCYL1, SH3TC2, SLC25A46, SLC5A7, SOX10, SPG11, SPTLC1, SPTLC2, SPTLC3, SURF1, TDP1, TECPR2, TFG, TRIM2, TRPV4, TTR, TUBB3, VCP, WARS1, WNK1, YARS1
